Source: Rummagene, which extracts columns of genes from supplementary tables. Genes are given as human symbols even where the study used another organism, and not in the table's order.

Genes (5): C2, C3, PLAC8, C5, C7
Column: NIHMS2203796-supplement-SI_Material.pdf-7-Atom_1

Genes (5): PLAC8, C3, C5, C4A, C9
Column: NIHMS2203796-supplement-SI_Material.pdf-7-Atom_2

Genes (5): C9, C3, C4A, C7, C5
Column: NIHMS2203796-supplement-SI_Material.pdf-8-C14

Genes (5): C7, C9, C5, PLAC8, C3
Column: NIHMS2203796-supplement-SI_Material.pdf-8-C5

Paper: PMC13593347
